Source: Rummagene, which extracts columns of genes from supplementary tables. Genes are given as human symbols even where the study used another organism, and not in the table's order.

Genes (7): ADCY6, CTNNB1, PLXNA4, POU2F2, TBC1D4, TGFB2, ZFHX4
Column: main.pdf-1-Gene

Genes (93): AHR, ARID5B, ARNT, ATF6, BACH1, BACH2, BPTF, CCDC6, CDC5L, CEBPA, CEBPB, DDIT3, EGR4, EN1, FOXA2, FOXC1, FOXD1, FOXD3, FOXF2, FOXI1, FOXJ2, FOXL1, FOXO1, FOXO3, FOXO4, FOXQ1, GATA1, GATA3, GATA6, GFI1, GTF3A, HLF, HMX1, HNF1A, HOXA3, HSF1, HSF2, IKZF1, IRF1, IRF2, IRF7, JUN, KLF12, LHX3, MAX, MECOM, MEF2A, MEIS1, MSX1, MYB, MYCN, MZF1, NF1, NFE2, NFE2L1, NFIL3, NKX3-1, NR6A1, PAX2, PAX3, PAX4, PAX6, PBX1, PLXNA2, POU3F2, POU6F1, PPARA, PPARG, REPIN1, REST, RFX1, RREB1, RUNX1, SOAT1, SOX5, SOX9, SREBF1, SRF, SRY, STAT1, STAT3, STAT5A, STAT5B, TBP, TCF3, TLX2, TP53, VSX2, XBP1, YY1, ZEB1, ZIC1, ZIC3
Column: mmc8.xlsx-Protein_interaction-Term
Caption: Multimedia component 8Analysis result from DAVID software

Genes (118): ADCY6, AGPS, ANXA3, ARIH1, B3GALNT2, B4GAT1, BCL11A, BCL2, BMPR2, C11orf58, CADM2, CAND1, CASK, CD28, CHD1, CHMP2B, CPNE4, CRKL, CTNNB1, DAPP1, DCX, DLX1, DMAC1, EPHA3, EPHA7, ESR1, ETS1, FBXL3, GHR, GSG1L, HAS2, HIF1A, HIPK3, HMGN1, HNRNPR, HOOK3, HOXB6, HP1BP3, HTR2C, ID2, IGF2, IPO7, ITGA4, ITGB1BP1, KBTBD8, KLF12, KLHL15, LILRA1, LMLN, LRCH2, LRRTM2, MED13L, MED14, MICU3, MIPOL1, MOB1B, NEGR1, NEXMIF, NFYB, OXR1, PAX4, PCNX1, PDIK1L, PDLIM5, PGAP1, PHIP, PHTF2, PLCXD3, PLXNA4, POMP, POU2F2, POU6F2, PPARGC1A, PPP1R15B, PPP2R2D, PREX2, PRKAR2B, PROKR2, PRTG, PTBP3, PTPN4, QNG1, REEP3, RFX3, RIMS2, RMND5A, RORA, RPIA, SH3RF1, SLC12A2, SLC36A4, SLC7A11, SNAP25, SNAP91, SPIN1, SPRY4, SSPN, TAOK1, TBC1D4, TGFB2, TMEFF1, TMEM45A, TMEM47, TNPO1, TNRC6B, TRIP11, TSHZ1, TXNDC12, USB1, USP38, XKR6, XYLT1, ZBTB20, ZFHX4, ZNF117, ZNF493, ZNF99, ZNRF3
Column: mmc1.docx-0-Gene_Symbol
Caption: Multimedia component 1

Paper: PMC8078050
